Paper: PMC5519215
Source: Rummagene, which extracts columns of genes from supplementary tables. Genes are given as human symbols even where the study used another organism, and not in the table's order.

Column: pone.0181884.s005.xlsx-S4B_Table_exosome-Unnamed_1
Caption: studies have identified 27 structural components of the nuclear pores, excluding export factors [24,32] (**S4A Table**)  Lists of nuclear proteins, including overlap with the nuclear proteome (estimation of missing proteins).(XLSX)  Click here for additional data file
Genes (7): EXOSC1, EXOSC4, EXOSC9, EXOSC3, EXOSC6, EXOSC10, EXOSC5
